Gene lists read by software from the paper's tables and supplementary files (Rummagene). Names were converted to human gene symbols, whatever the organism studied; row order is not kept.

Genes (6): C2 C3 C4A C5 C6 C7
Column: v1.xml-Table_3-Unnamed_0

Paper: PMC3139796
